Paper: PMC12249841
Gene lists read by software from the paper's tables and supplementary files (Rummagene). Names were converted to human gene symbols, whatever the organism studied; row order is not kept.

Column: ijms-26-06348.nxml-Table_2-Alteration; ijms-26-06348.nxml-Table_4-Alteration
Genes (28): MTAP STK11 RBM10 CRKL ARID1A KRAS ZNF703 FGFR1 APC ALK BRAF PIK3CA EGFR MCAT ATM BRCA1 RET KEAP1 CDK4 MYC TP53 MET MDM2 PRKCI TET2 ERBB2 ROS1 EPHB4
